Paper: PMC6540383
Gene lists read by software from the paper's tables and supplementary files (Rummagene). Names were converted to human gene symbols, whatever the organism studied; row order is not kept.

Column: 12859_2019_Article_2900.nxml--Node_containing_lncRNA_with_highest_degree
Caption: resolution to subgraphs of interest guided by the results of the previous step (Fig. **1**)  Properties of the chromatin graphRP11-442N24__B.1,RNU11ZFP36L2TERCRP11-539L10.3,AC093323.3ARRDC3ABT1LINC01287YWHAZSNHG7VIMBEST1,FTH1BTG1MIR17HGPRMT5GABPB1RAB26,TRAF7LINC00910MYL12ASLC1A5CEBPBDYRK1APOLDIP3VSIG4
Genes (14): ABT1, ARRDC3, BTG1, CEBPB, DYRK1A, GABPB1, MYL12A, POLDIP3, PRMT5, SLC1A5, VIM, VSIG4, YWHAZ, ZFP36L2
